Gene lists read by software from the paper's tables and supplementary files (Rummagene). Names were converted to human gene symbols, whatever the organism studied; row order is not kept.

Genes (837): MMP1, F2R, CHRNA5, BRD2, SERPINA6, AVPR1A, DAPK1, LDHB, CDK5R1, CSNK2A1, PLK4, MAP3K20, SIRT2, ILK, GRK6, CISD1, AHR, CHRM2, ABCG2, PTK2, GRM2, IKBKB, CBX7, AKR1C1, SLC6A4, DAO, PLK2, JAK3, TYK2, PRKDC, PDF, CYP3A4, PAM, CCNB1, LGALS3, SRD5A1, MTNR1B, KMO, RARB, FABP4, AKR1C2, CSNK1A1, SRC, SHBG, SRD5A2, CCNA2, LIPG, FLT4, GRM1, CHRM5, NOX4, PDE9A, OPRM1, PDPK1, SSTR3, THRB, GPR55, PRKCH, ADORA1, CCKBR, MANBA, F3, PDE2A, EPHA2, PTGER4, ADRA2B, EPHB3, ERBB2, BAZ2B, GABBR1, FAP, CCND2, ELANE, CA5A, TLR9, SLC22A12, SCN10A, ACP1, ACHE, CPN1, NEK6, CDK4, CDK2, PTK6, MAPK8, CTSV, CNR1, SLC16A1, SYK, MME, CYP51A1, METAP1, SIGMAR1, MTOR, NR1H4, CYP27B1, TNKS, SOAT1, NR0B2, FABP2, TDO2, SLC18A2, GABRB3, PLCG1, ADRB2, IMPDH1, YWHAG, CXCR3, TUBB1, DGAT1, PTPRS, CYP19A1, HDAC2, MAP2K3, CHRNB3, HRAS, ALOX12, TTL, TLR4, MB, KDM4C, CBR1, ALDH2, AKR1A1, ALOX5, CA2, DHCR7, CDC42BPA, KDM3A, LTB4R, MTAP, BRD3, RPS6KA2, ABCB1, ADORA2B, KDM1A, TERT, PYGM, IGFBP3, CHRNA7, NTRK1, KISS1R, IGFBP4, HTR4, HDAC11, CA14, PAK1, CENPE, GLI2, CYP11B1, EPHA1, LYN, COMT, ROS1, CTRC, RAF1, THRA, GLUL, CAMKK2, STAT3, NR3C2, KCNA3, TXK, LTA4H, YARS1, EPHB2, TRPC3, NQO2, AKR1B1, CHEK2, BRAF, KDM2A, GSK3A, GSTK1, HSD11B2, RORA, CAMK2B, PTGS1, MMP8, SQLE, AKR1C3, TYMP, MAPK12, AKR1B10, LNPEP, PTGER1, CCNA1, CTSS, HDAC1, PHF8, TMIGD3, GRK2, PIN1, PTPN6, PDE10A, BRD1, PTGFR, DPP9, PDE4C, CXCR4, EP300, TACR2, PTGIR, ESRRB, PRKCG, GYS1, PLA2G5, CASP6, HTT, F9, HSPA8, EGFR, CTSG, MIF, PRKCA, NUDT1, NOS2, CETP, F2RL3, MMP9, CCNE2, GC, TGM6, MCL1, CDK5, PTGES, PLA2G4A, CYP24A1, MAPKAPK5, MGAM, TBXAS1, ADRA2A, PLA2G2A, MMP2, CTSK, EDNRA, CYP11B2, PARP2, BACE2, G6PD, IRAK4, AMY1A, CHRNA4, MAP3K1, HTR1A, IL1B, NLRP3, CDC25A, CBX4, CTSB, KIF11, SLC29A1, CDK7, AKT1, CYP1B1, CA4, MALT1, CPB2, MGLL, TOP1, MTNR1A, MMP7, SLC22A6, TUBB3, IL6ST, TOP2A, PPARD, HLA-DRB1, SF3B3, PPIA, CCR1, NUAK1, EDNRB, TYR, BCL2L1, CCND3, ALDH3A1, MMP13, HAO1, DNM1, WNT3A, FNTA, NOS1, IKBKG, HTR7, PIK3CG, CDC25C, RARG, P2RX3, CHEK1, LCK, HSP90AA1, CRHR1, PARP1, BCHE, HIF1A, ITGB2, PDE3A, KCNJ11, UGT2B7, NTSR1, PDE3B, HSD11B1, AR, FLT3, PLG, BRDT, GSTP1, PIK3R1, GABRA4, FYN, TTR, TNNI3, NFE2L2, ADCY10, QPCT, HRH1, ST6GAL1, PRSS1, DBF4, GPR139, DUSP3, KCNK3, SLC22A2, PRF1, BRS3, ADRB1, HNF4A, HCRTR1, GAPDH, PTPRF, MC4R, KDM4A, CBX8, GLO1, CDK1, CHUK, FGR, FUCA1, PDE1C, CMA1, HDAC8, CD38, FFAR4, CTSD, NFKBIA, POLA1, ABAT, EPAS1, TRPA1, PTGDR2, AVPR2, MDM2, CLK1, CASP7, PLEC, FKBP1A, DYRK2, TRPV1, PFKFB3, PER2, MAP2K2, SIRT1, CYP1A1, PLAT, NOD1, RGS4, GSTM2, ITGAL, PSMB5, WEE1, HSD17B2, ACVRL1, FLT1, MAP3K8, TAAR1, PRKCB, PRKCZ, SLC10A1, GRIK1, PRMT6, MPO, KCNMA1, TAF1L, TNKS2, PYGL, F13A1, UBA2, CHRNB4, TSPO, CXCR2, GAA, MAP2K7, FUT7, GBA1, PHLPP2, PTGER3, ADAM17, MKNK1, C5AR1, MAP2K4, GABRA6, SMO, PSENEN, ALK, CCR5, REN, GCGR, SLC5A4, ACACA, RGS8, ROCK1, PDE4D, PNP, HTR2A, DHODH, CFD, MAOB, KDM5C, NOD2, OGT, CYP2A6, CA9, IGFBP2, CHRNA6, MYLK, ACLY, SLC1A2, CASP1, SMYD2, GRIN2B, NEK2, PLA2G2C, LIMK2, PDE11A, HSD17B3, POLB, PLA2G10, ATAD2, STS, DPP4, BCL2, HTR1B, UTS2R, PIM1, CHRM3, HTR3A, MAPK1, TGM2, MAPK9, RPS6KA5, SERPINE1, DYRK1B, CCNE1, PDK1, FTO, CTSC, SLC6A2, PTAFR, APH1B, FFAR1, ALOX5AP, RELA, CHRM1, AURKB, FDFT1, EIF4A1, PSEN2, BRPF3, IMPDH2, KDR, ADRA1A, NPC1L1, GPR35, PDE7A, XDH, RAMP1, PIM3, RPS6KA3, GCK, ITGB3, CDC7, SLC6A3, CA6, SLC6A9, GABRB2, KLK5, EPHX2, NR1H2, IGFBP1, CES2, RXRB, UPP1, CA5B, PRMT8, DRD3, F2RL1, CACNA2D1, FGFR1, BTK, CSNK1D, CYP1A2, PBRM1, GABRG2, YES1, ALB, PTPN2, TRPV3, EPHX1, PLA2G1B, ATAD2B, AMPD2, KLK7, SLC27A1, PKN1, HCRTR2, ICAM1, JUN, NAAA, GPR88, ESRRA, CDK3, PDE4A, HSD17B7, HK1, TGM1, RPS6KB1, VDR, TRPM8, GRIK2, TNNT2, RIPK1, LRRK2, PDE4B, KIT, ADRA2C, KAT2B, OGFRL1, NR5A1, TGFBR2, MAPK14, AHCY, IGFBP5, APP, SNCA, DRD1, NR1I2, PREP, ITK, TYRO3, PPARA, PIK3CA, CES1, GPBAR1, CCND1, CSK, EPHA4, PIP4K2C, MAOA, CXCR1, KDM4E, BCL2A1, GRM4, JAK2, SCD, RORB, PPOX, TK1, PDE7B, TAS2R31, ALOX15B, MAP3K7, MDM4, CCNB2, MAPK11, TNNC1, GLRA1, BMX, CCNH, RIPK2, ECE1, GSR, CXCL8, GRM5, AKR1C4, IGFBP6, CA7, PTPRC, ABCC1, SCN9A, ARG1, CDC45, HSF1, RARA, NPY5R, CCNC, RET, NR3C1, ASAH1, RXRA, ITGA2B, GSTA1, ESR2, LDHA, ALPL, MAPK3, SREBF2, IDO1, P2RX7, F2, KCNH2, MPG, CYP2C19, OXTR, CA1, CLK3, HSPA5, SLC18A3, ACE, DHFR, TACR1, NPY1R, ALPG, INSRR, SLC5A2, MERTK, SLC6A5, SCN5A, FAAH, GABRA2, FABP5, GABRA5, ELAVL1, NGFR, MAPK10, MEN1, VEGFA, GABRA1, MAPK13, OPRD1, CDK6, CA3, HDAC10, PIK3CD, PNMT, HTR1D, NCSTN, GRK1, ADA, GABRA3, CAMK2D, CDK9, ADORA3, PLAA, DRD5, BRD4, F10, DRD2, ABL1, PTPN1, ADORA2A, HMGCR, KCNJ1, GLI1, BAD, TACR3, CYP26B1, RXRG, HTR2B, HK2, CAPN2, PGR, MKNK2, PSEN1, TPMT, SORD, BAZ2A, SLC5A1, PRLHR, CASP3, KCNA5, PRMT3, BIRC2, GRIN1, PDGFRB, CASR, KLKB1, PLK1, ADAMTS5, ADCY1, ABHD6, ALOX15, GALR3, MET, METAP2, EPHA5, OPRL1, MAP3K14, MMP12, HDAC6, ALDH1A1, HRH4, EPHA3, ADK, CDK8, TNFRSF1A, NR1H3, MAPK15, CYP2C9, S1PR1, PIK3CB, HPGDS, PIM2, ADRA1D, ERN1, CALCRL, ESRRG, ESR1, SCARB1, HSP90AB1, CHRNB2, AMPD3, PDE5A, PTGDR, RHOA, PON1, GPER1, DRD4, HSD17B14, PRKCE, MAP3K12, TYMS, TRPC6, HTR2C, PABPC1, FNTB, CHRNA3, EPHA6, CTSL, CHKA, JAK1, KDM6B, ABCC9, INSR, APEX1, NAMPT, EGLN1, NAE1, CECR2, S1PR3, NR1I3, HCK, MBD2, HPGD, CSF1R, CNR2, TAF1, CA13, PRKCD, IDH1, FASN, BACE1, GSK3B, OPRK1, CFTR, CYP2D6, ODC1, CCR3, PPARG, CYP27A1, FABP3, MAPKAPK2, LIMK1, PGGT1B, LGALS9, PRKCQ, ERCC5, CDA, PTPN11, PLAU, LIPE, FABP1, TGFBR1, APH1A, TBXA2R, TNF, ADCY5, HTR1F, EBP, CALM1, DPP8, CCNT1, CDC25B, CYP26A1, HRH3, HTR6, AXL, HMOX1, AURKA, BLK, MMP3, GHSR, BRPF1, AGTR1, GRIA1, NAT1, PTGS2, CD81, IGF1R, IL2, MAPT, PPP1CA, PKM, FEN1, VCP, CAPN1, PPID, ROCK2, NOS3, ADRB3, CYP17A1, COQ8B, SAE1, NCEH1, BDKRB1, PDGFRA, CA12, MPI, PTGER2, PTK2B, RORC, DYRK1A, ATR, MAP2K1, FBP1, CCNB3, OGA
Column: Table3.XLSX-Fig1_Drug_component_targets-HSD17B1

Genes (986): PPARG, MAT2A, SPP1, CEBPA, S100A8, ABL1, IRF1, EPHX1, NRG2, SRA1, SETD2, CHGA, NR3C1, FLT4, BLM, GLUL, KMT2C, ICOSLG, IDH1, PTPN3, CTNND2, ELOC, PRKDC, RBBP8, F3, PTPN11, VEGFD, ERCC4, ENO2, DSPP, RET, TACSTD2, FGF3, CYP2D6, CLPTM1L, MLH1, IL2, SDHB, HAVCR2, RHEB, MAML2, JAG1, MMP2, FOXM1, BSG, PPM1D, CEACAM5, MUC5AC, NTRK1, RIOX2, HLA-DRB1, ERBB4, DICER1, CXCL8, IGFBP3, KIF1B, CTTN, JAK2, TP73, LOX, KLK3, STAT3, FANCI, GPT, SLC25A13, IDO1, NFKB1, NR1I2, GHRL, ACACA, MAP2K1, CDH2, MCM2, PTCH2, PIK3CG, CLDN7, IL7R, CYP19A1, NTS, NRP1, SART3, CADM1, SREBF1, HOXB13, ERBB2, FGFR2, INSR, SLC25A5, JUN, ATXN1, ERC1, F2, ST6GAL1, NRG1, SOX9, CCDC6, DNMT3B, CA9, MUTYH, NFE2L2, CALCA, RNASEL, DDR2, CDKN3, LEP, SLC7A6, GRP, ZEB1, LGALS1, EGR1, SLC27A6, PDPN, TGFBR2, CCL20, TXN, HNF1B, RRAS2, ITGA5, AR, CRTC1, SPARC, PROM1, PLK1, APC, DRD4, MAP2K4, C14orf132, AMACR, NDRG1, FHIT, IL12RB1, RNF139, YY1, SALL4, PSMB8, HIF1A, MYB, DLEC1, NAT2, NPM1, FABP1, GJA1, BAD, EGF, CEACAM1, RUNX3, ZNF521, CALR, PTHLH, SPOP, RELN, CDKN2A, IL1RN, XPA, HNF4A, SKP2, WNT5A, TRIM24, SPRTN, HSP90B1, WNT1, CCND1, KLF6, GJB2, CDC25A, RELA, TGFBR1, SRD5A2, AQP7, IL1A, DPYD, IL15, PHB1, CASP3, RACK1, HSP90AA1, NLK, FOXO3, PPP2R1B, KRT17, SLC25A27, PSMB9, ALK, TCF7, ATP7B, C20orf204, IL6R, GNAQ, CD4, CREBBP, PTK2, PML, RAD50, SMO, PAX2, PDPK1, CHUK, NQO2, NONO, CHEK1, RAF1, CDK2, SERPINF1, FLCN, ITGA6, POLE, SMARCB1, BTRC, MINPP1, RHOC, PTCH1, ARAF, NF1, HMGA1, IL1B, TUG1, FZD7, DIABLO, ABCC1, BUB1, CSF3, PDE10A, NUTM1, RXRA, KRT5, XRCC6, FAM13A, ELAC2, SOCS1, CDH3, CDC73, PTGS2, PDGFRA, SOS1, PLAG1, NRAS, RNF6, GLS, HERC2, DNAJB1, APEX1, ARG1, GABRE, SLCO1B3, SART1, MME, ANXA5, CCN1, CCNH, KRT7, MAP2K3, FANCC, MXI1, EPHB4, PGR, NTHL1, ROCK1, XPO1, KIT, GLT1D1, TYMP, ERCC5, EPO, CAV1, FLT1, MTHFR, CD81, SP1, IL6, CUL2, PIK3R2, PRKN, AXIN2, DNMT3A, MSMB, GSTT1, HLA-DQB1, CASP10, ABCB4, TLR2, SMG1, LDHA, ACTA2, CFLAR, THBS1, TNFSF10, VIM, PLG, GNAS, TIMP3, MMP14, MUC2, PRKCB, LGALS3, PPP2R1A, PRKD1, TSHR, PINX1, BRD4, UFC1, KEAP1, GDF15, CP, JUNB, CDH1, BID, DDB2, MAP3K20, MYCN, CHKA, ITGB4, ODC1, MAPK9, FANCD2, IGF1, AXIN1, MAP3K8, ARID2, PRKCA, ITGB3, ERCC6, PPARA, HK2, SLC2A1, TAOK2, EPAS1, LGR5, MMP3, NBN, HGF, MT-CYB, SHBG, CDH13, CTNNB1, BIRC2, DAPK1, CYP1B1, FANCE, ANG, TEK, BRCA1, CEBPB, MADCAM1, SNAI1, HDGF, SLC67A1, RHOA, FAT1, HFE, CCNB1, CXCL9, FAM107A, NEK2, CCDC150, MSLN, RPS6, TGFB2, MITF, YAP1, VDR, MAP3K1, ABCB11, CDC42, KRT10, FGF2, S100A1, PRKACA, HDAC2, TFPI2, GZMB, CRP, CD24, CLDN1, CDKN2B, TBP, CCR7, ASPSCR1, YBX1, KLC1, AURKB, COMT, AURKA, MICA, EP300, ELL2, SLC9A5, PCNA, TLR4, EIF2AK2, PDCD1, SMAD7, BAK1, PNPLA3, PPARD, ARNT, STEAP4, HBEGF, F2R, MTUS1, POU5F1, FANCA, POSTN, RSF1, B2M, IGF2BP3, RPS6KB1, AKT1, BLACAT1, ABCA1, CD82, SQSTM1, CIB1, FSCN1, PDE4DIP, PBRM1, CCNE1, SIRT1, WRAP53, PECAM1, MUC1, ANGPT1, ST14, IL11, CSF2, ITGB1, EPHA5, SOD2, XRCC2, CD8A, PDGFRB, CCL5, TRADD, CDX2, BIRC7, ZFHX3, VEGFA, MAGEA4, RAD51D, MSH2, HAMP, HOXA13, ANGPT2, IL10, ETS1, FOXP3, TKT, PRPSAP1, SULF1, CCN2, BMP6, MRE11, ASS1, HLA-B, G6PC1, FGFR3, PTGER4, LRRC56, SOCS3, ERCC3, TCF7L2, SFRP1, AFP, CYP2E1, MSH3, FADD, CD34, LEPR, SLC3A2, TUBA3D, SOD1, CTLA4, ADIPOQ, MMP11, PMS2, RARA, MAPK10, TFEB, PLAUR, C11orf65, CDK6, SLC25A47, RARB, E2F1, NOTCH2, SFRP2, PARP1, TRIM27, NOTCH3, CYP3A4, FANCG, CCND2, HSPB1, HRAS, CASP7, CDC27, SPINK1, VHL, CDKN2C, UCHL1, MAGEA3, AOPEP, NTRK3, ROS1, ERBB3, TF, SFRP5, KDR, NF2, ELAVL1, RAC1, IL2RA, FASN, GSTA1, TFE3, BCL2, IFNA1, CD274, CSF1R, MAGEA1, TFF1, SST, PTPN1, RASSF1, FGFR4, FOXA2, SHC1, TTK, CXCL12, CD40LG, URB2, PLAU, FOXE1, PMS1, TGFB1, CYP1A1, NDUFA13, IGF2BP2, TPX2, AXL, AREG, CYCS, PTTG1, MGMT, KRT1, CYP17A1, ACTB, IRS1, ADH1B, DCC, BRAF, PALB2, FANCM, BNIP3, CYP1A2, NFKBIA, LRP1B, FN1, ANXA1, CREB1, BCL2L1, MSR1, CDC25C, CLTC, ARC, DKK1, SERPINA1, CDH17, TIMP2, FEZ1, SOAT1, IGFBP2, GNMT, MAGEC2, PIGR, CD80, PRCC, TERT, CTNND1, PIK3R1, S100A7, BMPR1A, WIF1, PDGFRL, IGF2R, ABCC2, TSC1, NFIB, DNMT1, FH, FSTL1, MDK, CDK4, MICB, LAMC2, SHH, TFAP2A, STARD13, ING3, LMNA, HMMR, STC1, PAK1, AKT3, NQO1, TSC2, HMOX1, IGFBP1, ITGAV, LASP1, MTA1, DEK, MMP7, TFDP1, KLF4, CDH4, WWOX, CALB2, UGT1A7, GSTM1, TFF3, CCR6, CHEK2, IDH2, KCTD13, SERPINB4, FGFR1, FBXW7, ALDOB, SLC2A2, SMAD2, AMFR, MVP, CDK1, RSPO1, MMP12, CTSD, TNFRSF6B, CSF1, KRT19, DHFR, GJB1, GGT1, SRC, NPC1, XIAP, ADAR, PIN1, TOP1, NOTCH1, EZR, FGF1, ILK, FGL1, FOXO1, IFNG, MAPK1, CSK, NOS2, SOX2, CYP2A6, MAT1A, TNFRSF10B, EGFR, HMGB1, AHCY, TYMS, BTK, CDKN1B, PIP, MAPK3, H4C16, SFPQ, CXCR4, SERPINA3, RASA1, PSMD10, SVIL, MTDH, MYBL1, TRIM33, CASP1, TYR, TP53BP1, HLA-G, BLZF1, PFKFB1, TIMP1, ZEB2, RAD51C, SMARCA2, IL18, BECN1, IGF1R, CIP2A, SDC1, S100A4, KDM4C, ADAM12, SSTR2, TCF4, UBXN11, SDHA, CCNG1, CCR5, JAK1, PRC1, MECOM, NAPSA, PKM, CASP9, SFRP4, SUFU, PCM1, NCOA3, PEBP1, WNT7B, CDC6, MGAT5, BCL2L11, GSK3B, BIRC5, EPHA2, FAS, RBPJ, PRKCD, ALDH2, SPAAR, LZTS1, POLD1, DUSP1, CD40, EIF2S1, GRB2, CLDN4, THRB, ATM, CTSB, LARP1, ICAM1, FAH, BMP7, EIF6, PTK2B, TLR3, HSPA6, SRGAP1, CTNNA1, MYC, ABRAXAS1, MZT2A, TNFSF11, PRAP1, SDHC, CD151, SERPINB5, TGFA, CYP2C19, HSPA5, DACT1, SLC49A4, TCIM, MDM2, AKR1B10, CLDN10, KNSTRN, ACTC1, KRT18, CYLD, STMN1, NME1, WRN, APOB, ANPEP, MAD2L1, MAPK8, MUC4, TFRC, NKX2-1, UTP6, EEF1A1, IFNA2, TG, RUNX2, KRT14, TNFRSF1A, ALB, U2AF1, WT1, DPP4, MEN1, BCAS4, ERCC1, INS, ANXA2, CLDND1, HLA-A, CD44, RB1, CDK12, IL7, CDKN1A, ERCC2, KITLG, BRCA2, PTPN13, TOP2A, ID1, XBP1, XPC, SOX4, MSH6, MAP2K2, KRT20, HP, MAD1L1, NOTCH4, FASLG, GPX1, PEG10, GLI1, LEF1, MCL1, TSG101, MLH3, CSNK2A1, MET, TNF, IGF2, MIF, EIF4EBP1, MTOR, PXN, MED15, IFNB1, BARD1, RB1CC1, USF3, GATA3, EZH2, BMP2, BCL10, FOS, E2F3, NLRP1, BRIP1, MTAP, HEPN1, H3-3A, FOSL1, CD86, CKS1B, HTATIP2, TNFRSF10A, NLRP3, LAPTM4B, CNOT9, SLC17A5, CEACAM3, BUB1B, HDAC1, PRKCI, KMT2D, MAPK14, ING1, IL4, CTAG1B, UGT1A1, EPHB2, XRCC3, PTEN, CLU, WNT3A, CTNNBIP1, ABCC3, ARID1A, COPS5, VCL, HMGA2, CCNA2, IQGAP1, ETS2, ABCB1, ESR1, HPSE, JUP, CCL2, RECK, SERPINE1, HSPA4, BAX, ENPP2, CAMTA1, MUC6, DDIT3, PODXL, DCK, ETV6, ABCG2, WNT3, IL6ST, CCND3, KISS1, ADAM10, CD36, SF3B1, VTN, IKBKB, BIRC3, MUC16, SF3B2, CXCR3, GPC3, GPI, STK11, RPSA, CASP8, SDHD, IL17A, VEGFC, GSTP1, TWIST1, ENG, SMAD4, HABP2, DDR1, FGA, SMYD3, MMP1, EBAG9, ESR2, NANOG, MST1R, PALLD, NCOA4, VCP, PIK3CB, HSPA1A, GAST, PIK3CA, TPR, H2AC18, RECQL4, SNAI2, ZNRF3, KRAS, TP63, TP53, IFNAR2, SMARCA4, SERPINB2, KRT8, OGG1, BAP1, IFI27, MMP9, AKT2, DLC1, ENO1, GAPDH, XRCC1, BMI1, SMAD3, PRKAR1A, EPCAM, MKI67, RAD51, KLRK1, STAT1, WNT4, RHBDF2, MCU, ADAM9, SERPINB3, EIF4E, GREM1, STK4, HNF1A, HDAC9, PRDM2, CDKN1C, NCAM1, TINCR, PAX8, SYP, RAD54L, MMP13
Column: Table3.XLSX-Fig1_Disease_targets-TP53

Paper: PMC11266089
